Paper: PMC12626838
Gene lists read by software from the paper's tables and supplementary files (Rummagene). Names were converted to human gene symbols, whatever the organism studied; row order is not kept.

Column: fneur-16-1656490.nxml-Table_1-Gene_symbole; fneur-16-1656490.nxml-Table_1-Ensemeble_ID
Genes (17): CPSF3, CSNK1E, EIF3L, H1-0, KCNJ4, KLF11, MAFF, NMU, PCBP1, PLA2G6, POLR2F, PXDN, RASD2, SLC16A8, TGFA, TMEM184B, TOMM22
